Gene lists read by software from the paper's tables and supplementary files (Rummagene). Names were converted to human gene symbols, whatever the organism studied; row order is not kept.

Genes (6): AURKB, BOLL, CENPA, INCENP, RB1, AURKA
Column: sciadv.aeh1087_sm.pdf-4-138_190_kb_138_200_kb

Genes (9): YWHAZ, RSPO1, DDX4, DAZL, STRA8, DKK1, POU5F1, HPRT1, H2AX
Column: sciadv.aeh1087_sm.pdf-7-Gene

Paper: PMC13685955
